Paper: PMC7746331
Source: Rummagene, which extracts columns of genes from supplementary tables. Genes are given as human symbols even where the study used another organism, and not in the table's order.

Column: aging-12-103887-s003..xlsx-Sheet1-Unnamed_2
Caption: associations between each SNP related to glycemic traits and Alzheimer’s disease are presented in **Supplementary Table 2**
Genes (91): ACSL1, ADAMTS9, ADCY5, ADRA2A, ANK1, ANKRD55, ARAP1, ARL15, ATAD2B, ATP11A, BCL11A, BET1L, BLTP3A, CDKAL1, CDKN2B, CDT1, CRY2, DGKB, ELP1, ERAL1, FAM13A, FAM234A, FN3KRP, FOXA2, FREM3, FTO, G6PC2, GAS6, GCK, GCKR, GIP, GIPR, GLIS3, GLP2R, GLS2, GRB10, GRB14, H4C1, HIP1, HK1, HMG20A, HMGA2, HSD17B12, IGF1, IGF2BP2, IRS1, JAZF1, KCNJ11, KCNQ1, KL, KLHL42, LYPLAL1, MAP3K11, MAP3K19, MC4R, MNX1, MTAP, MTNR1B, MYO9B, NRXN3, P2RX2, PCSK1, PDGFC, PDX1, PEPD, PHB2, PLEKHA1, PPARG, PPP1R3B, PRC1, PROX1, RSPO3, S1PR3, SENP1, SLC20A2, SLC2A2, SLC30A8, SLC35D3, SPRY2, SPTA1, TCF7L2, TET2, TLE1, TMPRSS6, TOP1, UBE2E2, WARS1, WFS1, ZBED3, ZMIZ1, ZZEF1
